Paper: PMC12269975 (part 9 of 9)
Source: Rummagene, which extracts columns of genes from supplementary tables. Genes are given as human symbols even where the study used another organism, and not in the table's order.

Column: mmc7.xlsx-HCC_vs_HCV-cirrhosis-Gene_Symbol
Genes (2305): A1BG A2M AACS AADAC AADAT AASS ABAT ABCA6 ABCA8 ABCB11 ABCB4 ABCC1 ABCC10 ABCC5 ABCC9 ABCD3 ABCG2 ABCG5 ABCG8 ABHD14B ABHD15 ABHD2 ABHD6 ABL1 ABL2 ABLIM3 ACAA1 ACAA2 ACACB ACAD10 ACADL ACADM ACADS ACADSB ACAT1 ACBD3 ACBD4 ACBD5 ACBD6 ACE2 ACER3 ACKR3 ACLY ACMSD ACO1 ACOT12 ACOT13 ACOX1 ACOX2 ACSL1 ACSL4 ACSL5 ACSM2A ACSM2B ACSM3 ACSM5 ACTA2 ACTG2 ACTL6A ACTN1 ACTR3 ACVR1C ACVRL1 ACY3 ADA ADAM12 ADAM17 ADAM9 ADAMTS13 ADAMTS5 ADAMTS6 ADAMTS9 ADAMTSL2 ADCY1 ADCY10 ADGRA3 ADGRD1 ADGRF5 ADGRG6 ADGRG7 ADGRV1 ADH1A ADH1B ADH1C ADH4 ADH6 ADHFE1 ADI1 ADIPOR2 ADK ADNP ADRA1A ADRB1 ADSS1 AFAP1 AFM AGA AGAP1 AGBL3 AGFG2 AGL AGMAT AGO2 AGPAT2 AGPAT4 AGPS AGTPBP1 AGXT AGXT2 AHNAK AHSG AIFM1 AIG1 AK2 AK3 AKR1B10 AKR1C4 AKR1D1 AKR7A3 ALAD ALAS1 ALB ALDH18A1 ALDH1B1 ALDH1L1 ALDH2 ALDH3A2 ALDH4A1 ALDH5A1 ALDH6A1 ALDH7A1 ALDH8A1 ALDH9A1 ALDOA ALDOB ALDOC ALKBH7 ALMS1 ALPL AMBP AMDHD1 AMPD3 AMT ANAPC16 ANG ANGPT2 ANGPTL1 ANGPTL3 ANGPTL4 ANGPTL6 ANKLE2 ANKRD27 ANKRD28 ANKRD37 ANKRD50 ANKRD55 ANKS4B ANLN ANO1 ANO10 ANOS1 ANP32E ANPEP ANXA10 ANXA2 ANXA5 AOX1 AP1S2 AP2B1 APAF1 APBA1 APBB2 APCS APOA1 APOA5 APOB APOC1 APOC2 APOC3 APOF APOH APOL1 APOL3 APOL6 APOM AQP11 AQP4 AQP9 AR ARHGAP18 ARHGAP35 ARHGEF18 ARHGEF2 ARHGEF26 ARHGEF3 ARID5B ARK2C ARL2 ARL6IP6 ARMC8 ARMH1 ARPC1B ARPC2 ARPC5 ARPP19 ARSA ARSD ART4 ASAP1 ASAP2 ASB9 ASGR1 ASL ASNS ASPA ASPDH ASPG ASPM ASS1 ATF5 ATF7IP2 ATOH8 ATP11A ATP11B ATP11C ATP1B3 ATP2B1 ATP5MC3 ATP6V1C1 AURKA AURKB AVPI1 AVPR1A AZGP1 AZI2 B3GALNT1 B3GAT1 B3GNT5 B4GALT1 B4GALT6 BAAT BAIAP2 BARD1 BAX BAZ1A BBOX1 BCAT1 BCCIP BCHE BCKDHA BCKDHB BCL2L10 BCO2 BCOR BDH1 BDH2 BEND3 BEX2 BHLHA15 BHMT BHMT2 BICC1 BICD1 BICD2 BIRC5 BKGD BLM BLTP2 BLTP3A BLVRB BLZF1 BMERB1 BMP2K BNIP3 BOK BORA BORCS7 BPHL BPNT2 BRCA2 BTBD10 BTBD16 BTBD7 BTD BTG2 BTG3 BTNL9 BUB1 BUB1B BZW2 C10orf88 C11orf71 C18orf54 C1QTNF12 C1R C1RL C1S C1orf198 C1orf53 C2 C2CD3 C3 C3orf52 C3orf80 C4BPA C4BPB C4orf46 C5 C5orf34 C5orf46 C6 C6orf62 C8A C8B C8G C8orf82 C9 CA12 CA14 CA2 CA5A CACYBP CALU CAMK2B CAMK2N1 CAMSAP1 CAMSAP2 CAMTA1 CAP2 CAPG CAPN3 CAPN5 CASK CASP2 CAT CAVIN3 CBFB CBL CBR1 CBR4 CBS CBX1 CBX5 CCAR1 CCBE1 CCDC102B CCDC127 CCDC25 CCDC57 CCDC88A CCDC93 CCL16 CCL20 CCNA2 CCNB1 CCNB2 CCNE1 CCNE2 CCNG2 CCS CCSAP CCT5 CCT6A CD109 CD14 CD1D CD200 CD24 CD36 CD59 CD5L CD93 CDA CDC14B CDC20 CDC25A CDC27 CDC37L1 CDC6 CDC7 CDCA2 CDCA3 CDCA4 CDCA5 CDCA7 CDCA7L CDH1 CDH11 CDH13 CDH19 CDH6 CDHR2 CDHR5 CDK1 CDK10 CDK2AP1 CDK5R1 CDK6 CDKL5 CDKN2B CDKN3 CDO1 CDS1 CEACAM1 CEMIP CENPE CENPF CENPI CENPK CENPL CENPO CENPQ CENPU CENPW CEP128 CEP350 CEP41 CEP43 CEP55 CEP68 CEP78 CES2 CES3 CETP CFB CFH CFHR2 CFHR3 CFHR4 CFHR5 CFI CFP CHAD CHCHD10 CHEK1 CHFR CHML CHN2 CHP1 CHPT1 CHRD CHRM3 CHST11 CIDEB CIMAP1B CIP2A CIPC CISD3 CISH CIZ1 CKAP2 CKAP2L CKAP4 CKAP5 CKS2 CLCN4 CLDN14 CLDN3 CLEC1B CLEC4G CLEC4M CLHC1 CLIC1 CLIP2 CLMN CLRN3 CLTRN CLU CLYBL CMBL CMSS1 CMTM3 CMTM7 CNDP1 CNIH4 CNN1 CNOT6 COBL COBLL1 COCH COL11A1 COL12A1 COL15A1 COL18A1 COL1A1 COL1A2 COL3A1 COL4A1 COL4A2 COL5A1 COL5A2 COL6A6 COL8A1 COLEC10 COMMD8 COMP COMT COQ10A COQ4 COQ8A COQ9 CORO1C COX14 COX7B CP CPAP CPB2 CPD CPEB3 CPED1 CPN1 CPN2 CPSF6 CPT2 CRACDL CRACR2A CRAT CREB3L2 CREB3L3 CRHBP CROT CRYAA CRYL1 CRYM CRYZ CSAD CSE1L CSNK1E CSNK1G1 CSRNP1 CTBP2 CTBS CTH CTHRC1 CTNNB1 CTPS1 CTSC CTSF CTSO CTTNBP2NL CUL4B CUX1 CUX2 CXCL14 CXCL16 CXCL2 CXCL5 CXCL8 CYB5A CYB5D2 CYBA CYFIP2 CYP1A1 CYP1A2 CYP26A1 CYP27A1 CYP2A13 CYP2A6 CYP2A7 CYP2B6 CYP2C18 CYP2C19 CYP2C8 CYP2C9 CYP2E1 CYP2J2 CYP39A1 CYP3A4 CYP3A43 CYP3A5 CYP3A7-CYP3A51P CYP4A11 CYP4F11 CYP4F12 CYP4F2 CYP4F22 CYP4F3 CYP4V2 CYP4X1 CYP8B1 CYRIB DAAM1 DAB2 DAO DBF4 DBH DBN1 DBP DBR1 DBT DCAF11 DCAF13 DCAF16 DCDC2 DCK DCLRE1B DCLRE1C DCPS DCUN1D5 DCXR DDAH1 DDHD1 DDIAS DDO DDX39A DECR1 DEGS1 DENND5A DENR DEPDC1 DEPDC1B DEPDC7 DERA DESI2 DGAT2 DGKH DHFR DHODH DHRS1 DHRS12 DHTKD1 DHX57 DIAPH3 DIO1 DIP2A DIRAS3 DKK2 DLG5 DLGAP5 DMD DMGDH DNAJB9 DNAJC10 DNAJC12 DNAJC13 DNAJC22 DNAJC5 DNAJC6 DNAJC9 DNALI1 DNASE1L3 DNM1L DNM3 DNMT1 DNMT3A DNMT3B DNMT3L DPP4 DPYS DR1 DRAM1 DRC8 DSCC1 DSG1 DSTYK DTL DTNA DUSP22 DVL3 DYNC1H1 DYNLL2 DYNLT5 DYRK2 E2F3 E2F6 E2F7 E2F8 EBF1 EBF2 ECH1 ECHDC2 ECHDC3 ECHS1 ECI1 ECI2 ECM1 ECT2 EDIL3 EDNRA EED EEF1E1 EEIG2 EFNA2 EFNB2 EGFR EHBP1 EHD4 EHHADH EHMT2 EIF3H EIF4E3 EIF4EBP2 EIF5A2 ELAC1 ELF3 ELF4 ELFN1 ELOVL6 ELOVL7 EME1 EMILIN2 EML6 EMP1 ENAH ENC1 ENDOG ENO3 ENOPH1 ENOSF1 ENPEP ENPP1 ENPP7 ENTPD1 ENTPD5 ENTREP3 EOGT EPB41L2 EPB41L4B EPB41L5 EPDR1 EPHA4 EPHX2 EPO EPOR EPRS1 EPS15L1 ERBB2 ERGIC1 ERLIN1 ERMP1 ERO1B ESPN ESR1 ETFB ETFBKMT ETFDH ETFRF1 ETNK2 ETNPPL ETS2 ETV3 EVA1A EXO1 EXPH5 EZH2 F11 F12 F13B F2 F5 F7 F9 FAAH FABP1 FABP5 FAH FAHD1 FAHD2A FAIM FAM110C FAM13A FAM149A FAM162A FAM168A FAM171B FAM184A FAM217B FAM219B FAM220A FAM9B FANCC FANCD2 FANCG FANCI FAP FARP2 FAT1 FAXDC2 FBLIM1 FBP1 FBXL2 FBXO30 FBXO31 FBXO5 FCGBP FCGRT FCN2 FCN3 FEN1 FERRY3 FETUB FGA FGB FGD4 FGD6 FGF23 FGG FGL1 FH FIGNL1 FIRRM FIS1 FKBP14 FKBP5 FLVCR1 FMC1 FMNL2 FMNL3 FMO2 FMO3 FMO4 FMO5 FN1 FN3K FNDC5 FOCAD FOXC1 FOXK1 FOXM1 FOXP1 FOXP2 FOXQ1 FRAS1 FREM2 FRMD6 FRMD8 FSCN1 FSD1L FTCD FUOM FUT3 FUT4 FUT6 FXN FXYD1 FYB2 FZD3 G0S2 G2E3 G6PC1 G6PD GAA GABARAPL1 GADD45A GADD45B GADD45G GALC GALM GALNT10 GALNT7 GAMT GAS2 GAS2L3 GASK1B GATD3 GATM GBA3 GC GCAT GCDH GCGR GCH1 GCHFR GCKR GDPD1 GFRA1 GGCX GGPS1 GHITM GHR GINS1 GIPC2 GJA5 GJB1 GJB2 GJC1 GLA GLIS3 GLOD5 GLRX GLS GLS2 GLT1D1 GLTPD2 GLYAT GLYCTK GMFB GMNN GNAO1 GNE GNMT GNPAT GNPDA1 GNPDA2 GNPNAT1 GNPTAB GORAB GOT1 GOT2 GPATCH2 GPATCH2L GPC3 GPD1 GPD2 GPHN GPLD1 GPN1 GPR146 GPR160 GPR37 GPRC5C GPSM2 GPT GPT2 GPX7 GRAMD1A GRAMD1C GRB14 GREM1 GREM2 GRHPR GRIA3 GRINA GRPEL1 GRTP1 GSDMB GSDME GSK3B GSTA1 GSTA3 GSTK1 GSTT2 GSTZ1 GTF2H1 GTF2IRD1 GTPBP4 GTSE1 GXYLT2 GYG1 GYS2 H2AX H2AZ1 H6PD HAAO HABP2 HACE1 HACL2 HADH HAGH HAO1 HAO2 HAPLN4 HAUS3 HAUS6 HBB HDAC2 HDAC4 HDAC6 HDHD3 HEATR1 HECTD1 HECTD2 HEG1 HELLS HEY1 HGD HGFAC HIBADH HIBCH HIF1A HIGD1A HILPDA HINT2 HJURP HK2 HLF HMGB2 HMGCL HMGCS2 HMGN4 HMMR HMOX2 HNF4A HNF4G HNRNPU HOGA1 HOMER1 HOMER2 HOMER3 HOOK1 HOXA3 HOXA5 HOXD4 HP HPD HPGD HPN HPR HPS1 HPS5 HPX HRG HSD11B1 HSD17B10 HSD17B4 HSD17B6 HSD17B8 HSD3B7 HSDL2 HSF2 HSPA13 HSPBAP1 HSPG2 HSPH1 HYAL1 IBA57 ICA1L ID2 IDNK IDO2 IER3 IER5 IER5L IFIT1 IFNGR2 IFT80 IGF1 IGF2BP2 IGFALS IGFBP2 IGFBP3 IGFBP4 IGSF3 IKBIP IL13RA1 IL17RC IL17RD IL1RAP ILF2 ILF3 IMPDH2 INAVA INF2 INHBC INPP5F INSIG1 INTS2 INTS4 INTS8 IPO9 IQGAP1 IQGAP2 IQGAP3 IRAK1 IRS1 IRX3 ISG20L2 ISOC1 ISOC2 ITFG1 ITGA2 ITGA6 ITGAE ITGAV ITGB1BP1 ITGB5 ITIH1 ITIH3 ITIH4 ITPR3 ITPRIPL2 IVD IVNS1ABP IYD JAG1 JCAD JPT1 JRKL KALRN KBTBD11 KCNB1 KCND3 KCNE3 KCNJ8 KCNK5 KCNN2 KCNN3 KCTD10 KDM4C KDM5B KDM8 KHDC4 KHK KIAA0930 KIAA1671 KICS2 KIF11 KIF14 KIF15 KIF18A KIF18B KIF20A KIF23 KIF26B KIF2A KIF2C KIF3A KIF4A KIF5B KITLG KLC4 KLF11 KLF5 KLF7 KLF9 KLKB1 KMO KNG1 KNL1 KNTC1 KPNA2 KPNA4 KPNA5 KRT222 KRT23 KSR1 KYNU L3MBTL1 LACTB2 LAMA4 LAMC1 LAMP2 LAPTM4B LARP1B LARP4 LARS1 LBR LCAT LCN12 LCOR LDHD LEAP2 LECT2 LEF1 LEPR LFNG LGALS3 LGSN LHFPL2 LHPP LIFR LIME1 LIMK2 LIPG LMCD1 LMNB1 LMNB2 LMNTD2 LOX LOXL2 LPA LPCAT1 LPIN2 LPL LRAT LRG1 LRP12 LRPAP1 LRPPRC LRRC1 LRRC28 LRRC37A3 LRRC8B LTAP1 LTBP2 LTBP4 LY6E LYPD1 LYRM1 LYRM4 LYZ LZTS1 MACIR MACROD1 MACROH2A1 MAD1L1 MAD2L1 MAF MAML2 MAN1C1 MAOA MAOB MAP1B MAP3K1 MAP3K7CL MAP4K4 MAP7 MAPK1 MAPK13 MAPRE1 MAPRE3 MARCHF3 MARCKS MARCKSL1 MARCO MASP1 MASP2 MASTL MAT1A MAT2A MATR3 MBD5 MBL2 MCAM MCCC2 MCEE MCM10 MCM2 MCM3 MCM5 MCM6 MCM8 MCRIP2 MCTP1 MDK ME2 MECOM MED28 MEF2C MELK MELTF MEOX1 METRN METTL9 MFAP3L MFAP5 MFN2 MFSD2A MFSD6 MGAT4A MGAT5 MGMT MGP MGST1 MGST2 MIA2 MIB1 MICAL1 MICALL1 MICU1 MID1 MIMS2 MIS18A MIS18BP1 MKI67 MLF2 MLPH MLXIPL MLYCD MMAA MMAB MMACHC MMD MMP11 MMP16 MMUT MND1 MOB1B MOCOS MOGAT1 MOGAT2 MPC1 MPDZ MPPED1 MPZL1 MRAS MRE11 MROH2A MRPL34 MRPL43 MRPL46 MSANTD3 MSI2 MSRA MSRB1 MST1 MT1E MT1F MT1G MT1H MT1HL1 MT1M MT1X MT2A MTARC2 MTCL1 MTFR1L MTFR2 MTHFD1 MTMR11 MTMR2 MTRF1 MTSS1 MTTP MUC13 MUC3B MXD1 MXRA7 MYCL MYH11 MYLIP MYO1B MYO5A MYOF MYOM1 MZT1 N4BP2L1 NAA40 NAAA NABP1 NADK2 NAGS NAMPT NANOS1 NAP1L1 NAPA NAT1 NAT2 NAV1 NAV2 NBEA NCAPD2 NCAPG NCAPG2 NCAPH NCBP2 NCF2 NCK2 NCOA3 NDC80 NDE1 NDRG2 NDRG3 NDST3 NDUFS1 NEDD1 NEK2 NEK6 NES NETO2 NEU1 NF2 NFE2L3 NFIA NFIC NFS1 NFYA NHERF2 NIBAN1 NID2 NIPAL2 NIPBL NIPSNAP1 NIPSNAP2 NIT2 NME1 NMRK1 NNT NOCT NOTCH3 NOX4 NPAS2 NPC1 NPC1L1 NPC2 NPM1 NPNT NQO1 NQO2 NR0B2 NR1H4 NR1I2 NR1I3 NR2C2 NR3C2 NRCAM NRF1 NRG1 NSD2 NSD3 NSMAF NSUN6 NT5DC2 NT5E NTAQ1 NUAK1 NUBPL NUCB1 NUDT13 NUDT6 NUDT7 NUF2 NUP133 NUP205 NUP37 NUP58 NUSAP1 OASL OGDHL OIP5 OIT3 OLA1 OLFML2A OLFML2B OLR1 ORC6 ORM1 ORMDL3 OSBPL3 OSTM1 OTC OTUD6B OXER1 P2RY1 P3H4 PABPC4L PACC1 PAFAH1B3 PAIP2B PALD1 PALLD PALM2AKAP2 PAN2 PANK1 PANK2 PANX2 PAOX PAPSS1 PAPSS2 PAQR5 PAQR8 PARPBP PARVB PBK PBLD PC PCBD1 PCCB PCDH17 PCDHB14 PCDHB16 PCDHB5 PCDHGA4 PCK1 PCK2 PCLAF PCNX2 PCNX4 PCSK5 PCSK6 PCTP PCYOX1 PDCD2 PDE11A PDE5A PDE7A PDGFA PDGFRB PDGFRL PDK2 PDK4 PDLIM2 PDLIM5 PDLIM7 PDP1 PDSS2 PEA15 PEAK1 PEBP1 PECAM1 PECR PEG10 PELI1 PEMT PER3 PEX11A PEX11G PEX14 PEX19 PEX3 PFDN4 PFKFB1 PFKFB2 PGAP4 PGCKA1 PGF PGLYRP2 PGM1 PGM2L1 PGRMC1 PHACTR2 PHAF1 PHF21A PHF6 PHGDH PHIP PHLDA2 PHYH PHYHD1 PHYHIPL PHYKPL PIAS4 PID1 PIGC PIGV PIK3AP1 PIK3C2G PIK3R1 PIK3R2 PINK1 PIPOX PITPNM2 PKIB PKLR PKN3 PLA2G7 PLAAT3 PLAU PLBD1 PLCB1 PLCE1 PLCL1 PLCXD3 PLEKHA8 PLG PLGLB2 PLIN1 PLIN3 PLIN5 PLK4 PLP2 PLPP3 PLPP5 PLVAP PLXDC1 PLXNA1 PLXNA3 PLXNC1 PLXND1 PM20D2 PMEPA1 PNMA1 PNMA8A PNPLA4 PNPLA7 PNPO PODXL POGK POLA1 POLE2 POLQ POLR2B PON1 PON3 POR POSTN POU2AF3 PPARA PPARGC1A PPID PPIF PPIL1 PPM1A PPM1H PPM1L PPP1R12A PPP1R1A PPP1R3B PPP1R9A PPP3CB PPP6R2 PPT1 PRAG1 PRAP1 PRC1 PRDM15 PRG2 PRG4 PRIM2 PRKAA2 PRKAB2 PRKAG2 PRKCI PRKDC PRMT1 PRMT3 PROC PRODH2 PROM1 PROS1 PROSER1 PROX1 PROZ PRP4K PRR11 PRR18 PRRC2C PRRG4 PRSS23 PRSS35 PSD3 PSD4 PSMA5 PSMD14 PSPH PTBP3 PTGFRN PTGR1 PTGR2 PTGR3 PTH1R PTK7 PTMS PTP4A1 PTP4A3 PTPDC1 PTPN12 PTPN14 PTPN3 PTPRG PTPRM PTTG1 PUS10 PUS7 PXMP2 PXYLP1 PYROXD2 PZP QDPR QPRT QSER1 QTRT2 RAB17 RAB26 RAB27A RAB37 RABEP2 RABGAP1L RABIF RACGAP1 RAD51 RAD51AP1 RALA RALGDS RAN RANGRF RAP1GAP2 RAP2A RAP2B RAPH1 RARRES2 RASAL2 RASEF RASSF3 RAVER2 RBIS RBKS RBL1 RBL2 RBM15 RBM15B RBM24 RBM3 RBP4 RBP5 RBPJ RC3H2 RCAN1 RCAN3 RCBTB1 RCC2 RCL1 RCN2 RDH16 REEP6 RELL1 REPS2 RETREG1 RETSAT RFC3 RFC4 RFX3 RFX5 RGMB RGN RGS5 RHEB RHNO1 RHOB RHOJ RHOQ RIDA RIOK1 RIPK4 RIPOR3 RIT1 RMDN2 RNASE4 RNASEH2A RND1 RNF125 RNF128 RNF144A RNF24 RNF34 RNFT2 RNLS ROBO1 ROR1 RORC RPGRIP1L RPIA RPL22L1 RPS5 RRM2 RRP15 RSRC1 RSU1 RTP3 RUBCN RUNDC3B RUSF1 RXRA S100A11 S100A6 SACK1D SACK1F SAE1 SAMTOR SANBR SAR1B SARDH SASS6 SBNO1 SC5D SCLY SCP2 SCRN1 SDC1 SDHA SDHB SDS SDSL SEC14L1 SEC14L2 SEC14L4 SEC16B SEC22C SELENBP1 SELENOO SELENOP SEMA3F SEMA6D SEPSECS SEPTIN8 SERPINA10 SERPINA12 SERPINA3 SERPINA4 SERPINA5 SERPINA6 SERPINB1 SERPINC1 SERPIND1 SERPINE2 SERPINF2 SERPING1 SERPINH1 SESTD1 SFR1 SFRP4 SFT2D2 SFXN1 SFXN5 SGO2 SH3BGRL2 SH3PXD2A SH3PXD2B SHBG SHCBP1 SHFL SHISA2 SHMT2 SIAE SIGLEC11 SIK1 SINHCAF SIPA1L2 SIRAL2 SIRT3 SIRT5 SKA1 SKAP1 SKAP2 SKIL SLC10A1 SLC12A2 SLC12A8 SLC13A5 SLC14A1 SLC15A1 SLC16A1 SLC16A10 SLC16A2 SLC17A1 SLC17A2 SLC17A3 SLC17A4 SLC19A3 SLC1A1 SLC1A2 SLC1A3 SLC1A4 SLC22A1 SLC22A15 SLC22A25 SLC22A7 SLC23A1 SLC23A2 SLC25A10 SLC25A13 SLC25A15 SLC25A18 SLC25A20 SLC25A25 SLC25A34 SLC25A4 SLC25A42 SLC25A47 SLC25A6 SLC26A2 SLC27A2 SLC27A5 SLC28A1 SLC2A2 SLC2A9 SLC30A9 SLC31A1 SLC35A2 SLC35A3 SLC35D1 SLC36A1 SLC36A4 SLC37A4 SLC38A1 SLC38A3 SLC38A4 SLC38A6 SLC39A10 SLC39A14 SLC39A5 SLC41A2 SLC41A3 SLC43A3 SLC44A1 SLC45A4 SLC47A1 SLC4A4 SLC4A7 SLC51A SLC66A2 SLC6A1 SLC6A12 SLC6A13 SLC6A16 SLC6A8 SLC71A2 SLC7A1 SLC7A11 SLC7A2 SLC7A6 SLC9B2 SLC9D1 SLCO1B1 SLCO1B3 SLCO2B1 SLF1 SLF2 SLFNL1 SMAD2 SMAD5 SMARCA2 SMARCA4 SMARCA5 SMARCC1 SMC4 SMCR8 SMIM14 SMIM19 SMOC1 SMURF2 SMYD2 SMYD3 SNAP25 SNRNP70 SNRPD1 SNX16 SNX5 SOAT1 SOBP SOCS2 SOCS5 SOCS7 SOD1 SORBS1 SORBS2 SORBS3 SORD SORL1 SORT1 SOX4 SOX9 SPARC SPAST SPATA6L SPATS2 SPC25 SPDL1 SPHK1 SPICE1 SPIN3 SPIN4 SPINK1 SPOCK1 SPP1 SPP2 SPRING1 SPRY1 SPRYD4 SPTBN1 SPTBN2 SQLE SRD5A1 SRD5A2 SRGAP2 SSH2 SSR2 ST3GAL1 ST3GAL6 ST6GAL1 STAB2 STARD3NL STARD5 STAU2 STC1 STC2 STEAP2 STEAP3 STIL STK17A STK24 STK26 STK39 STMN1 STOM STRADB STRBP STX3 STX6 STX7 STXBP5 STXBP6 SUCLG2 SUCO SULF1 SULT1A1 SULT1A2 SULT1C2 SULT1E1 SULT2A1 SUOX SUPT20H SUSD1 SUV39H2 SWAP70 SYBU SYNJ2 SYT11 SYT17 SYT7 SYT9 TACC1 TACC3 TAF1A TAF1D TAF4B TAOK1 TAPBPL TAPT1 TARBP1 TASOR TAT TBC1D16 TBC1D4 TBX15 TBX3 TCEA2 TCEA3 TCEAL9 TCERG1 TCF12 TCF19 TCF3 TCP10L TDG TDO2 TDRKH TEAD2 TENM1 TESC TET1 TET3 TEX30 TF TFR2 TGDS TGFB2 TGFBR1 TGM2 THNSL1 THPO THRSP THSD7A THY1 TIAM2 TIGD1 TIGD2 TIMP1 TIPRL TKFC TKT TLCD3A TLCD4 TLR3 TM4SF1 TM4SF18 TM6SF2 TMA16 TMBIM6 TMC5 TMED3 TMED5 TMEM119 TMEM131L TMEM139 TMEM158 TMEM165 TMEM176B TMEM181 TMEM184B TMEM205 TMEM220 TMEM237 TMEM243 TMEM25 TMEM254 TMEM259 TMEM267 TMEM38A TMEM45A TMEM52 TMEM53 TMEM65 TMEM86B TMF1 TMOD1 TMPRSS2 TMPRSS6 TMSB10 TMT1A TMT1B TNFAIP6 TNFRSF19 TNFRSF21 TNFSF10 TNFSF15 TNFSF4 TNRC6A TOB1 TOM1L1 TOMM40L TOP2A TOP2B TOP6BL TP53BP2 TP53I3 TPD52L1 TPD52L2 TPGS2 TPM1 TPM2 TPM4 TPMT TPPP TPPP2 TPRG1 TPX2 TRAF3 TRAF5 TRAM1L1 TREH TREM2 TRIM11 TRIM13 TRIM16 TRIM45 TRIM59 TRIO TRIP13 TROAP TRPC1 TRPM8 TSC22D1 TSEN15 TSKU TSLP TSPAN12 TSPAN2 TSPAN3 TSPAN5 TST TTC13 TTC36 TTC38 TTC39A TTC39C TTF2 TTK TTL TTLL4 TTLL5 TTPA TTR TUBA1A TUBA1B TUBA1C TUBB TUBE1 TUFT1 TUG1 TULP3 TULP4 TXN2 TXNL4A TXNRD1 UBALD1 UBAP2 UBAP2L UBASH3B UBE2C UBE2D1 UBE2Q2 UBE2QL1 UBE2S UBE2T UBR5 UBXN10 UBXN7 UBXN8 UGP2 UGT2B15 UGT2B28 UHRF1 UNC119B UNC5B UPB1 UPF3B UQCR10 UROC1 USP18 USP22 USP46 UTP14A UTP25 UTRN UXS1 VAMP2 VASH1 VAV3 VCAN VCL VEGFA VEZT VGLL4 VIM VIPR1 VKORC1 VNN1 VOPP1 VPS35 VPS37C VPS45 VRK1 VTI1A VWA8 VXN WASF1 WDR1 WDR26 WDR4 WDR72 WDR76 WNK3 WWC3 WWTR1 XDH XPO5 XPR1 XYLB XYLT1 YBX3 YEATS2 YWHAH YWHAZ ZBED4 ZBED5 ZBED8 ZBTB20 ZBTB26 ZBTB34 ZBTB41 ZC3HAV1L ZDHHC13 ZDHHC20 ZEB1 ZFAND5 ZFP1 ZFP69 ZFP82 ZFYVE26 ZG16 ZGPAT ZIC2 ZMIZ1 ZMYND12 ZNF107 ZNF112 ZNF117 ZNF124 ZNF143 ZNF184 ZNF207 ZNF217 ZNF239 ZNF256 ZNF257 ZNF280C ZNF292 ZNF300 ZNF320 ZNF322 ZNF354A ZNF385B ZNF404 ZNF415 ZNF426 ZNF43 ZNF430 ZNF431 ZNF432 ZNF439 ZNF451 ZNF468 ZNF496 ZNF506 ZNF512 ZNF518A ZNF532 ZNF551 ZNF559 ZNF585A ZNF600 ZNF614 ZNF621 ZNF623 ZNF624 ZNF677 ZNF678 ZNF681 ZNF684 ZNF70 ZNF711 ZNF718 ZNF736 ZNF738 ZNF765 ZNF792 ZNF813 ZNF83 ZNF850 ZNF92 ZSWIM5 ZUP1 ZWILCH ZWINT

Column: mmc7.xlsx-HCC-HBV_from_Cirrhosis-HBV-Gene_Symbol
Genes (667): AASS ACSL6 ADA2 ADAMTS1 ADAMTS13 ADAMTS17 ADAMTS2 ADAMTSL2 ADGRB3 ADGRE5 ADH1C ADRA2A AEBP1 ALDH1B1 ALKAL2 ALOX5 ALOX5AP ALPK2 AMIGO2 ANGPTL6 ANK2 ANK3 ANLN ANTXR1 ANTXR2 ANXA13 ANXA3 APOBEC3G APOF AQP1 ARHGAP30 ARHGAP9 ARHGDIB ARL4C ARMCX2 ASAH1 ASPM ASPN ATAD2 AURKA AXL BASP1 BCL2A1 BEX1 BGN BHMT2 BICC1 BIRC5 BMP5 BRIP1 BTG2 BUB1 BUB1B C11orf96 C16orf54 C1QA C1QTNF1 C1S C7 C9 CA2 CACNA2D1 CADM1 CALCA CALHM6 CAP2 CASP1 CAT CCBE1 CCDC150 CCDC198 CCDC3 CCL19 CCL2 CCL21 CCL4 CCL5 CCN1 CCN2 CCNA2 CCNB1 CCNB2 CCND2 CCNE2 CD163 CD1D CD2 CD48 CD52 CD53 CD69 CD8A CDC20 CDH19 CDHR2 CDK1 CDKN2A CDKN2C CDKN3 CEBPD CECR2 CELF2 CENPF CENPK CENPU CENPW CEP55 CETP CFI CFTR CH25H CHRM3 CHST4 CLDN10 CLDN11 CLEC11A CLEC1B CLEC2B CLEC4G CLEC7A CLIC6 CLMP CLTRN CNTN4 COL14A1 COL24A1 COL3A1 COL4A3 COL4A4 COL6A1 COL6A2 COLEC11 CORO1A COTL1 COX7B2 CPA3 CPPED1 CRACD CRHBP CRIP1 CRISPLD2 CRP CRTAM CSF2RB CSGALNACT1 CST7 CTBP2 CTNNA2 CXCL1 CXCL12 CXCL14 CXCL2 CXCL6 CXCL8 CXCR4 CYBA CYBRD1 CYGB CYP17A1 CYP1A2 CYP1B1 CYP3A5 CYP7A1 CYS1 CYTIP DACH1 DACT1 DCAF4L2 DCN DCTD DEPDC1 DEPDC1B DKK1 DLGAP5 DLL1 DNA2 DNASE1L3 DOCK8 DPT DSE DTL DTNA DUSP5 DZIP1 E2F7 E2F8 ECM1 ECRG4 ECT2 EDNRB EFEMP1 EGR1 EGR2 EGR3 EMCN EMILIN1 EML6 ENDOD1 ENG EOMES EPB41L4A EPB41L5 EPCAM EPHA3 EPO ERBB3 EREG ESRP1 EVI2A EVI2B EZH2 EZR F13A1 F3 F5 FAM133A FAM169A FAS FBLN1 FBLN5 FBXO7 FCER1A FCN2 FCN3 FCRL5 FEZ1 FGB FGFR2 FGGY FGL2 FHL1 FHL2 FILIP1L FLVCR1 FMOD FNIP1 FOS FOSB FOXF1 FOXM1 FPR3 FST FXYD2 FYB1 FZD1 GABRB3 GABRP GALNT3 GALNT7 GAS1 GBP5 GEM GGT5 GINS1 GLT8D2 GMFG GNG2 GPM6A GPR137C GPR158 GPR160 GPR171 GPR183 GPR34 GPR65 GRB10 GREB1 GREB1L GREM2 GSTA4 GUCY1A1 GULP1 GZMA GZMB GZMK HACD4 HAS2 HBB HCK HCLS1 HELLS HGF HGFAC HLA-DMA HLA-DOA HLA-DPA1 HLA-DPB1 HLA-DQB1 HLA-DRA HLA-DRB1 HLA-DRB4 HMMR HOXA13 HPGD HS3ST1 HSPA2 HSPB6 ICAM2 ID1 ID3 ID4 IER3 IFI16 IFI44 IFITM1 IGF2BP3 IGFBP3 IGFBP6 IGFBP7 IGH IGK IGLL5 IKZF1 IL10RA IL1RAP IL33 IL33R IL6 IL7R ILDR2 IMMP2L INMT IRAK3 IRF8 IRS1 ISLR ITGA4 ITGA9 ITGB2 ITGB8 ITK ITM2A JAG1 JAK3 JCHAIN JUNB KAZN KBTBD11 KCNB1 KCNJ15 KCNJ16 KCNN2 KCNU1 KIF11 KIF14 KIF15 KIF20A KIF2C KIF4A KIFC2 KIZ KLB KLF2 KLF4 KLRB1 KNL1 KRT19 KRT7 LAMA2 LAMA3 LBH LCAT LCK LCP2 LDHB LDOC1 LGALS3BP LHFPL6 LIF LIFR LILRB5 LOXL1 LPA LRG1 LTBP4 LUM LXN LY6E LYVE1 MAD2L1 MAGEA12 MAGEA6 MAGEC2 MAMDC2 MAP2 MAP3K13 MAP9 MARCO MASP1 MCM8 MEGF6 MELK MET METRNL MFAP4 MGP MKI67 MLIP MMP2 MMP7 MNS1 MOGAT3 MOXD1 MPEG1 MRC1 MS4A4A MS4A6A MS4A7 MTHFD2 MXRA5 MYC MYO10 MZB1 NALCN NBR1 NCAM1 NCAPG NCKAP1L NCOR2 NDC80 NDRG2 NEB NEBL NECAB3 NEDD4L NEK2 NEXN NFASC NGFR NPY1R NR4A2 NR4A3 NTRK2 NTS NUF2 NUSAP1 OIP5 OLFM1 OLFML3 ONECUT2 OSBPL10 P2RY10 PAGE4 PAPLN PAPPA PAPPA2 PAQR5 PBK PBX1 PCDH9 PCDHGA4 PCLAF PCOLCE2 PDE1A PDE4A PDGFC PDGFD PDGFRA PDZRN3 PECAM1 PFKFB1 PFKFB3 PGLYRP2 PHLDA1 PIEZO2 PIK3AP1 PIK3CG PKHD1 PLA2G4A PLA2G5 PLAAT4 PLAC8 PLAGL1 PLAT PLCB1 PLCXD3 PLD1 PLEK2 PLIN2 PLPP2 PLPP4 PLXNC1 PMEPA1 PMP22 PNMA1 PODN POU2AF1 PPM1E PPM1L PPP4R3C PRC1 PRDM1 PRELP PRICKLE1 PRKAR2B PRKCB PRKG1 PROM1 PRR11 PRSS8 PTGDS PTGIS PTGS2 PTH2R PTN PTPN13 PTPN22 PTPRC PTPRN2 PTPRS PWWP3B PZP QSOX1 RAB25 RAC2 RACGAP1 RAD51AP1 RAD54B RASD1 RASGRP1 RBM15 RBM24 RBMS3 RCAN1 RCAN2 RCSD1 RECK RERG RGCC RGS1 RGS2 RGS4 RHEB RHOBTB3 RHOH RIPOR3 RNASE6 RND3 RNF135 ROBO1 RORC RRM2 RSPO3 RUNX2 RUNX3 S100A4 S100A6 S100A8 SACK1D SAMSN1 SATB2 SCD5 SCN7A SDC3 SEL1L3 SEMA3C SEMA4D SEMA6D SERPINB9 SFRP1 SFRP5 SGO2 SH2D1A SH3YL1 SHBG SHCBP1 SKA1 SLAMF7 SLC12A1 SLC22A7 SLC25A47 SLC28A3 SLC2A3 SLC30A10 SLC39A14 SLC44A5 SLC4A4 SLIT2 SMIM3 SMPX SOCS1 SOCS2 SOCS3 SOWAHA SOX17 SP5 SPART SPATA18 SPC25 SPINT2 SPOCK1 SPON1 SPX SRGN SRPX SSPN SSX1 SSX2IP STAB2 STEAP4 STING1 STK39 STMN2 STON1 SULF2 SVEP1 SYCP3 SYNPO2 SYT1 TACSTD2 TAGAP TAGLN TAT TCF21 TCIM TENT5C TFPI2 TGFA TGFB1 THBD THBS1 THEMIS THEMIS2 THRSP TIMP2 TMEM100 TMEM204 TMEM209 TMEM267 TNFAIP8 TNFRSF11B TNFRSF17 TNFRSF21 TOP2A TOX TPBG TPM4 TPSAB1 TPSB2 TPTE TPX2 TRA2A TRAF3IP3 TRIM22 TRIM24 TRIM71 TSPYL5 TTK TUBA1A TUBB6 TUSC3 UBE2C UGT3A1 UHMK1 ULK4 USP31 VSIG4 VTCN1 WFDC1 WIPF1 WNK3 XPO1 ZEB2 ZFP3 ZFPM2 ZNF331 ZWINT
